Gene lists read by software from the paper's tables and supplementary files (Rummagene). Names were converted to human gene symbols, whatever the organism studied; row order is not kept.

Genes (8): CD44, ABCG2, ABCG5, ABCG1, ITGA6, POU5F1, GAPDH, ALDH1A1
Column: 13046_2019_1360_MOESM8_ESM.docx-3-Genes
Caption: for 20 days. List of antibodies for flow cytometry is in the Additional file **8**  Table S1. Antibodies used for FACS analysis. Table S2A. Relative inhibitory effects of cisplatin, eugenol alone and combination of both drugss for OV2774 and SKOV3 ovarian cancer cells: Cells were exposed to a range of cisplatin and eugenol concentrations for 72 h. Values indicate the relative inhibitory effects as means of +/− standard errors (SE) of the mean for at least 3 separate experiments. Table S2B. Sequential drug delivery of cisplatin and eugenol in OV2774 and SKOV3 human ovarian cancer cell lines. For details please refer to Materials and methods. CI (Combination Index), a quantitative method to measure the degree of drug interaction was calculated using CompuSyn Software. Note: The CI value < 1 indicate synergy; CI = 1 indicates additive, and CI > 1 indicates antagonism. Table S3. Antibodies used for immunofluorescence. Table S4. Antibodies used for immunoblotting. Table S5. Primers set used for qRT-PCR (DOCX 76 kb)

Paper: PMC6716935
